Paper: PMC3020293
Gene lists read by software from the paper's tables and supplementary files (Rummagene). Names were converted to human gene symbols, whatever the organism studied; row order is not kept.

Column: 439_2010_908_MOESM2_ESM.xls-LD_Analysis-Unnamed_7
Caption: Results of LD analysis for locating the causal genes (XLS 44 kb)
Genes (14): MCCD1, NFKBIL1, PRRC2A, POU5F1, MUCL3, C6orf15, CCHCR1, MUC21, DDAH2, TCF19, C6orf47, MICA, HSPA1L, CDSN

Column: 439_2010_908_MOESM2_ESM.xls-LD_Analysis-Unnamed_12
Caption: Results of LD analysis for locating the causal genes (XLS 44 kb)
Genes (8): POU5F1, TCF19, SLC44A4, MICA, CCHCR1, PSORS1C1, HLA-C, MICB
